Paper: PMC2651797
Source: Rummagene, which extracts columns of genes from supplementary tables. Genes are given as human symbols even where the study used another organism, and not in the table's order.

Column: gkn1028_nar-02111-x-2008-File016.xls-Sheet1-Unnamed_1; gkn1028_nar-02111-x-2008-File017.xls-Sheet1-Supplementary_Table_6_Evaluation_of_off-target_effects
Caption: [Supplementary Data]
Genes (21): RARA, PPARG, ONECUT1, RORA, FOXA1, RXRA, RXRB, HNF1A, RARG, FOXA2, CEBPB, HNF1B, PPARA, RARB, CEBPA, RORC, FOXA3, HNF4A, CEBPD, HNF4G, PPARD

Column: gkn1028.nxml--Perturbed_TRF_genes
Caption: each TRF gene resulted in significant expression perturbation of different sets of TRF genes (**Table 1**)  Matrix RNAi among HNFsTCF1TCF2FOXA1FOXA2FOXA3HNF4AHNF4GONECUT1
Genes (8): FOXA2, FOXA1, HNF1B, ONECUT1, HNF1A, FOXA3, HNF4G, HNF4A
